Paper: PMC12088818
Gene lists read by software from the paper's tables and supplementary files (Rummagene). Names were converted to human gene symbols, whatever the organism studied; row order is not kept.

Column: mmc1.pdf-6-Unnamed_2; mmc1.pdf-6-Unnamed_4
Genes (49): ACY1 AFM ASAH2 BMP6 C1R CCDC80 CCL25 CD55 CD93 CDON CLEC11A CST3 CST5 CXCL8 DCTPP1 EFNB2 EPHA1 EPHB6 FETUB FGF19 FLRT2 GHR GSN HJV HS6ST1 IGFBP4 IGFBP6 IL36R KLK7 KLK8 LEPR NTRK2 PCSK9 PLA2G7 RARRES2 RELT RGMA RGMB ROR1 SERPINA4 SERPINA5 SERPIND1 SERPINF1 SOD3 TGFBI TGFBR3 THBS4 TIMP2 TNFRSF21
